Paper: PMC11347705
Source: Rummagene, which extracts columns of genes from supplementary tables. Genes are given as human symbols even where the study used another organism, and not in the table's order.

Column: 41419_2024_6996_MOESM6_ESM.docx-0-Gene_name
Genes (165): PPIL1, GSN, MREG, SEPTIN1, FIRRM, DNMT3B, RAB12, CHEK2, OGFOD2, NT5DC2, CXCR4, YWHAH, UBOX5, C1GALT1, TTC13, MUL1, D2HGDH, LYN, H1-4, TKT, UFC1, CAMLG, CPNE1, FN1, CTTNBP2NL, SOAT1, ABHD14B, IDH1, C18orf21, NHLRC3, TP53I11, TRIP13, CD81, TYSND1, PSRC1, SLC37A4, PBX1, ZNF813, GRN, CHURC1, MT2A, HMMR, LMAN2, ADSS1, ZNF267, SCD5, FTH1, CROT, TRIR, ABI2, CD59, HMGB2, POMP, VKORC1, NAPG, TYW1, CS, TASL, COTL1, ADA2, RRBP1, MAT1A, HMGB3, ACP6, GAS7, AURKA, CCDC175, GOPC, USE1, ZBTB33, DNAL4, MOB3A, BST2, ARL2BP, SLC66A2, ARHGDIB, PTTG1IP, EEF2K, PLEKHO1, F13A1, H1-5, SLC25A25, MMADHC, SLC25A22, APOBEC3C, CHTOP, AKR1A1, ACBD7, CD79B, IKZF5, ZNF652, CDK6, TXN, STRN4, HMGN1, RGN, TMA16, UBE2Q2, LIPA, QPRT, RPS28, TM7SF2, PRC1, CLPTM1, BAHCC1, CD79A, RAB18, SLC41A3, MYO1C, SACK1D, MT1X, CDC50A, TMT1A, SMARCA4, PCK2, FTL, DNTT, MYC, CHEK1, MYH1, THBS1, GLT8D1, SYVN1, KIF5A, CHCHD5, TSFM, ENO2, SLC43A1, HCFC2, JAK3, ARHGAP12, WASHC3, PLD4, H2AX, P4HA2, PLBD2, BNIP3, AFG1L, SLC29A1, RPL18, BAG2, CENPE, PPCDC, DSC2, COXFA4, CHMP2B, CENPM, CPTP, ASF1A, DNAJC17, ITGB2, RNF114, CHCHD6, PYCR2, DDX11, LPXN, JARID2, GPATCH2L, PTBP2, NCK2, GNPTAB, SELENOH, SMARCA2, DDIT4, NFKBIL1
